Paper: PMC8814064
Gene lists read by software from the paper's tables and supplementary files (Rummagene). Names were converted to human gene symbols, whatever the organism studied; row order is not kept.

Column: DVDY-251-424-s001.docx-1-Table_S2
Caption: identified pathways and processes common between existing mouse models and human single‐gene syndromes (see **Supporting Information**)  Appendix S1: Supplementary Information  Click here for additional data file
Genes (216): ABCA3, ABCC9, ACAD9, ACTA2, ACTB, ACVR1, ADAMTS10, ADAMTS3, ADAT3, AFF4, ALDH18A1, ALG12, ALG8, AMER1, AMMECR1, ANKS6, ARHGAP31, ARID1B, ARX, ASCC1, ATP6V1E1, ATR, ATXN7, B3GLCT, B4GALT7, B9D2, BCOR, BMPR2, C12orf57, C2CD3, CACNA1C, CCDC22, CD96, CDC42, CDK10, CDT1, CEP120, CHD4, CHD7, CHRM3, CITED2, CLMP, COL18A1, COLEC10, COQ4, CREBBP, CRELD1, CTCF, CTU2, CUX1, DHCR24, DHCR7, DICER1, DIP2B, DPM1, DTNA, DVL3, DYNC2LI1, ECE1, ECHS1, EED, EFTUD2, ELN, EOGT, ESCO2, EVC, EXT2, F5, FANCI, FBN1, FBN2, FGFR2, FKBP14, FLNA, FOXC1, FOXC2, FOXF1, FTO, G6PC3, GATA4, GATA5, GATA6, GFI1B, GJA1, GLI3, GLIS3, GPC3, HCCS, HPGD, HRAS, IGBP1, IGF2, IRX5, ISL1, JAG1, KAT6A, KAT6B, KCNH1, KCNJ8, KMT2A, KMT2D, KRAS, KYNU, LARS2, LIFR, LMNA, MAP3K7, MASP1, MATR3, MECP2, MED12, MED13L, MEF2C, MEGF8, MID1, MKKS, MKS1, MRPS16, MUSK, MYBPC3, MYCN, MYH11, MYH3, MYH7, MYRF, NCAPG2, NEK8, NFIX, NHS, NKX2-5, NKX2-6, NONO, NOTCH1, NOTCH2, NOTCH3, NPHP3, NRAS, NSD1, PACS1, PCGF2, PEX1, PEX19, PHGDH, PIGA, PIGN, PIGT, POLR1A, PORCN, POU1F1, PPCS, PPP1CB, PRDM6, PSMD12, PTPN11, RAB23, RBP4, RMND5A, RPL11, RPL5, RPS26, SALL1, SAMD9, SEMA3E, SF3B4, SH3PXD2B, SIK3, SKI, SLC25A24, SLC26A2, SLC29A3, SLC35A3, SLCO2A1, SMAD3, SMAD4, SMC3, SMN1, SNRPB, SOX17, SOX2, SPECC1L, STAMBP, STRA6, TAB2, TALDO1, TBC1D32, TBX1, TBX2, TBX4, TBX5, TFAP2B, TGFBR1, TGFBR2, THOC6, TKT, TMCO1, TMEM126B, TMEM94, TP63, TRAF7, TRIP4, TRRAP, TSFM, UBR1, USP18, USP9X, VANGL1, VPS33A, WAC, WDR35, WNT3, WT1, XRCC2, YY1AP1, ZEB2, ZIC3, ZNF148

Column: DVDY-251-424-s001.docx-3-Table_S4
Genes (10): FOXC1, GPC3, HPGD, JAG1, MATR3, MYH11, NOTCH2, NOTCH3, SLCO2A1, TFAP2B
